Gene lists read by software from the paper's tables and supplementary files (Rummagene). Names were converted to human gene symbols, whatever the organism studied; row order is not kept.

Genes (1344): TYRO3, ADAM9, SULF1, CD14, EMB, SLITRK4, CDH1, PLOD3, SLC6A11, PPM1L, KIAA0319L, ST3GAL1, FNDC5, LRP4, SLC29A2, CRIM1, LRRC32, B3GNT2, BSG, EPHB3, PROM2, KLRF1, PCDHA10, LRRC4B, NCAM2, PLBD1, EVI2A, SIGLEC9, CACNG6, PLXNB3, CD37, EPHB2, C1orf159, FCGR2A, ANGPT1, BTD, ITGB4, RNF13, PCDHGB5, SLC5A3, SLIT2, CCDC80, GALNT1, SLC6A9, IL17RA, CTSC, ERGIC2, NTN3, CADM1, CXCR3, IL1RAP, POFUT2, CD160, TGFBR3, LAMA1, PTGFRN, OLFM1, CANT1, CDH4, VEGFC, SLC1A4, HLA-DRB5, CNTNAP1, IGFBP3, FCGR2B, CDSN, IL4R, TSHR, ITGB7, HPX, DPEP1, COL1A1, KIR3DL1, NT5E, SLC44A1, PTPRD, LILRA1, NCSTN, SLC12A9, ITGA4, FRAS1, EMP2, CD3D, PTAFR, BCAN, NPR3, ST3GAL5, VSTM1, IL5RA, ZC3HAV1, PTTG1IP, VASN, SLC7A5, LRP5, HEPACAM, MFNG, ACAA1, SORCS1, ZDHHC23, SLC22A5, ATP1A3, COL14A1, QSOX1, ATP6V0A2, FAM20B, ADAM15, GFRA1, PIGT, UST, SLC45A4, SORT1, TMEM87B, MCAM, CCR4, FAS, LOXL4, SELL, TTC17, TNFRSF13B, CD180, TNFRSF11B, SLC22A23, TSPAN33, VNN2, PLOD1, LMAN2L, AGRN, TM9SF1, TRPC6, SSR2, OLR1, SDK2, GLT8D2, NCAM1, COL2A1, KLRG1, RELL1, PGAP1, SLC6A14, GRIK3, CEACAM6, TGFBR2, S1PR1, CLEC2D, OGN, FOLR1, RYK, LYPD3, FKBP10, CADM4, ULBP3, CDH2, HSP90AB1, NAGLU, ALCAM, TNXB, UGGT1, MAN2A1, TXNDC15, CSPG4, ITPR1, ASAH1, ACTN4, JAM3, CEMIP2, NPTX1, IL2RB, HLA-DQA2, MARCKS, SLC4A2, FBN1, EDEM3, SLC8A1, MOXD1, TEK, NLGN2, CLDND1, TOR3A, MERTK, PLBD2, GNS, ADRA2C, SLC46A1, NCLN, MAN2B2, F13A1, POPDC1, LRRC8C, EPCAM, CDH8, CLDN1, SIGLEC6, LY6K, ITGAM, KIT, ELOVL4, FAM174B, APMAP, CCDC126, DNER, DCN, HSPD1, STS, PRG2, CXCR1, CDH5, SIGLEC7, CNTNAP2, CLEC5A, NTRK3, LRRN1, SEMA3C, LIPG, TMEM26, SIDT2, FGA, APCDD1, FLT4, GOLIM4, HLA-DPA1, CNTN1, MPZ, PGAP6, ABCC5, ADCY6, IGSF1, RTN4, THY1, PLXNC1, HLA-DQB1, NKTR, LIPE, POGLUT3, EMILIN1, TSPAN15, PLAUR, COL6A1, SEMA4F, APLP2, EFNA1, MPZL1, CLU, STIM1, RPL35A, PCDHGB4, HYAL2, SLITRK6, RCN1, TSPAN14, PHB2, PTPRS, LY75, PTCH1, LIFR, IL1R1, BTN2A1, OSCAR, SGCB, ICAM1, P2RX4, THBS1, CD63, PECAM1, TLL1, FCGR1A, RPLP2, XRCC6, PRSS35, ABCB1, IL2RG, HSP90AA1, EFNB1, CADM2, ITGB2, IL13RA2, ROR2, CLPTM1L, LMNA, FGB, KIRREL1, AMBP, MICA, BCHE, CSF1, APOH, SLC39A6, TRHDE, OSTM1, PTGIR, CCT4, F5, CDH3, SLITRK3, NEGR1, DAG1, EGFR, TSPAN9, ICAM3, GGT5, MMRN1, MRC1, UGGT2, SLC45A2, LRRC25, HNRNPU, P4HA2, SIRPB1, SEMA7A, VWF, YWHAQ, MGAT5, INSR, FKTN, COLEC12, MFAP5, ASPH, VTN, TMPRSS5, RPL27A, BDNF, TMEM156, TLR3, SUSD5, TACSTD2, TEN1, PTPRF, NLGN1, CDH9, TIE1, CLN5, PEAR1, BSCL2, SUSD2, NCR3, MUC16, SORL1, CD44, CD70, CLCN6, TLR9, SLC38A6, PCDH18, SPPL2A, ITM2B, SLC22A16, TUBB, CLCN2, PPIB, PCDHA11, BACE1, SCNN1D, RERG, SUMF1, ANGPTL1, PACC1, NAALADL2, ADAM22, SYPL1, NELL1, SEMA4A, CD34, PRKCSH, SGCD, DBH, CLDN12, COL6A6, KLRB1, HLA-DRB1, GRN, LOX, GALNT5, SLC2A4, FAT1, FAM171A1, ATP1B1, AHSG, TSPAN13, ERLIN1, S1PR5, CNR2, CTSD, CELSR2, OGFOD1, PCDHGA12, IFNGR1, CACHD1, CHGA, GREM1, BCAM, FLRT1, KCNK17, TYRP1, S1PR2, PIGN, MCOLN1, LSAMP, PLA2G3, DCT, ZDHHC5, CD5, ERO1B, TMEM131, TIMP1, PBXIP1, SERPINI1, PARM1, TPP1, FCRL5, RHBDF2, CD109, PCDHGC5, CSPG5, SERPINE2, IL17D, ANTXR1, QSOX2, ELANE, KCNE3, EFNB2, ENTPD1, FGFRL1, FAP, ADAM10, CD27, PCBP3, EMILIN2, CD36, CYSLTR1, COL7A1, SLC36A4, VNN1, RAMP3, FLRT2, F2, LDLR, GPR39, TMEM132A, TMEM9, CADM3, NRCAM, SEMA4D, CD244, TMIGD2, TCTN2, GALNT11, C4A, PCDH17, THBD, NTM, JAG2, LEMD2, FN1, PLP2, OLFML2A, HSP90B1, M6PR, NFASC, BMPR2, COL1A2, ERMP1, UGT1A9, CPD, BST1, CD101, CRB2, ACTB, BTLA, ATL1, BST2, FCGRT, MINPP1, CD55, ITGA5, AREG, NID2, MBTPS2, HSD17B2, DPP4, CD74, RECK, CR1, FGFR3, SLC6A15, IL17RD, MET, PCDH9, ORM1, ECE1, ST8SIA4, ISLR, MCEMP1, TNFRSF1A, PTK7, PXDN, TF, PLA2R1, DDR2, ANGPTL2, APLP1, MYL6B, SLC9A1, HEPACAM2, LAMA4, PKD2, P4HA1, CALU, KIAA1549, AGTR1, HEXA, CAPNS1, LMBRD1, IL10RB, ITGB3, STAB1, IGF1R, ARSF, KITLG, TPBG, TNFRSF8, SLC38A9, HS2ST1, AEBP1, IL13RA1, CD84, CD200, ACE, MFAP4, SLAMF7, OLFML2B, PCDHA6, CD7, SLC12A2, SEMA6B, CD276, LPAR5, IGDCC4, CRTAP, TPI1, PLXNA3, FGFR2, PLXND1, GMPPB, ADAMTSL4, SMPDL3B, NPR2, FLT1, ATRN, ERBB2, SV2A, AARS1, SLC9A9, PCYOX1, PCDH7, PDCD1, TYR, IFNAR2, LAMA5, ENO1, CDH17, MDGA1, SERPING1, ROBO1, ADAM8, C6orf120, CD46, ANPEP, TSPAN31, CDCP1, GPC1, MYH9, FAM174A, HFE, LY9, DMTF1, CD48, ITGA11, PDGFRA, SCARF2, F2R, ENPEP, MFGE8, GLT8D1, PLAU, NEO1, LTF, C4BPB, TNFRSF25, HNRNPK, CD200R1, GPR132, ABCC1, TOR1AIP1, PON1, AGPS, ATF6B, ELFN1, METTL9, IGF2R, TSPAN4, IGLON5, GLB1, CD86, FZD4, LAMC2, CLEC1A, LAMP1, HHLA2, TM2D3, SLC7A1, SIL1, ROR1, ITGA8, SLC29A4, SLC23A2, LRP12, SSR1, SGCE, SLC4A7, PTPRQ, CD80, SLC15A2, IL4I1, SLC26A2, COL11A1, ANO5, GLA, CEACAM1, ITGA2B, KRT1, HTR1D, TBXA2R, HP, NPTX2, ENPP1, GNPTG, NAV2, PTPRZ1, PCDH19, CFH, SERPINB2, NCEH1, LAMP3, AGTR2, EPHA3, PRF1, PCDH15, FSTL1, ENPP3, CHST11, SLC15A4, B4GALT5, ITGB5, FCAR, ICAM2, FGL2, CHST12, FBN2, FKBP14, CELSR1, PGS1, TMEFF1, WDR13, PCDHGB1, CRLF1, PCDHGA8, SLITRK2, ATP1B2, SLC6A6, LAMB3, EPX, CD68, RET, TMEM132E, CNNM4, F11R, HS6ST1, HLA-DRA, TRHR, CACNA2D2, B4GALT3, SCARB2, UNC5A, NTRK1, CDH19, CES1, CXADR, CMKLR1, SUSD1, SERINC1, NPTN, LTBR, CLEC1B, EFEMP1, GBA1, TLR4, SIGLEC5, ITPR3, SEL1L3, SPANXB1, NRP1, PCDHGC3, GZMH, RPN2, VIPR1, CTSA, GPR65, EPHA4, PA2G4, MMGT1, TMEM63C, TMEM106B, ATRX, NAAA, TMED4, CP, PCDH1, CD40, PNPLA6, ALPP, SCN2B, SLC39A10, ENTPD2, TRAP1, ESAM, SLC39A14, GABRA2, SLC6A2, TNFRSF17, PTPRA, PDE4B, LRP2, P2RY11, GMPS, CD96, NOMO3, LRRC15, F3, CHSY3, CTSK, SLC5A1, HEXB, CD79B, FKRP, CDH13, TFPI2, CDH15, HLA-F, ARSL, FCRL2, EDNRA, LRP10, ITIH2, VDAC2, PTGER2, IL17RB, SLC9D1, SLCO3A1, ATP1A1, DGCR2, ARSB, INTS12, IL36R, SLCO4A1, PLD4, PTGER3, NXPH4, ZNF844, CNNM2, ITGA3, POMT1, ADCY9, ITGA10, KLRC1, GGCX, MMP13, ABI3BP, GPC4, FBLN2, SLC26A5, FAT4, WNT11, DSG2, ATG9A, HEG1, CD163, CD82, GAA, POFUT4, PON2, A4GALT, NMUR1, TUBA4A, IL6ST, GXYLT1, GAPDHS, LAMP2, CD28, HLA-DQA1, CD53, CD58, TNFRSF21, TGFB1, SEMA4C, MS4A1, COL6A3, IFNAR1, LRP11, BMP1, F2RL3, ATP6AP1, PILRA, AKAP11, SEL1L, CTNS, SLC12A7, TLR1, CD4, TSPAN2, RFNG, ELFN2, GOLM2, SERPINF1, A2M, FGFR1, SIRPG, GPC5, EMP1, FCGR3B, SERPINA1, SULF2, IGSF3, ANO9, MYH11, EMP3, EPHB1, UGT8, LTB, CDH11, NAGPA, PTPRG, PRELP, SORCS2, CD22, MPZL2, SLC39A8, CACNA2D1, NPC1, ACVR2A, CPVL, CD1C, PMEPA1, TMEM63A, ADRA2A, ULBP2, TMX4, CASD1, CXCR5, SLC38A1, C11orf24, MPO, PODXL, CDH10, LRPAP1, SLC2A9, MAN2A2, ACVR2B, HSPG2, TNC, TNFRSF14, SEMA5A, SCN7A, PODXL2, KCNA3, CD59, CHL1, ATP6V0A1, CD164, HLA-DQB2, CRELD2, PDCD1LG2, CDON, ITFG1, MFAP3, CANX, APLNR, ABCA2, EPDR1, DCBLD1, GAPDH, TSPAN3, CGN, CYTH1, SELP, LUM, PLD3, SLC7A2, SCARA3, COL5A1, LAMA3, ADORA1, TOR1B, CALML5, TM2D1, NPR1, PANX1, HGSNAT, ADCY3, ITGA6, MPHOSPH9, GPR155, TSPAN18, HLA-E, CD274, CDH6, EXTL3, CXCL16, RPL18, NTRK2, SLC29A1, TMEM181, EPHA2, RALY, LAMB1, MYORG, CD47, LRRC8B, CERCAM, SLC11A2, DSC2, HYOU1, MIA3, LILRA5, SPPL2B, IL10RA, CPM, ADRB2, RPL9, HHIP, SCN2A, NUP210, NOTCH2, NOTCH1, FKBP7, P2RX7, CHST7, CD2, IL2RA, SLC12A5, FCRL6, PTPRJ, GRID1, TNFRSF11A, TRPV2, PTPRC, MYOF, NOCT, ADAMTS15, IL18R1, LMAN2, CALCRL, PLAT, THSD1, LRRC8A, GP5, C4BPA, SEMA3A, COL3A1, SLAMF1, SLC43A3, NLGN4X, TOR1AIP2, MFSD8, DYNC2H1, CASP7, ANO6, PTPRM, RSL1D1, CD1B, SEMA4G, LAIR1, DMXL2, TMX3, FGFR4, ITGB8, GPRC5A, SNRPD2, SGCZ, LTBP1, PFN1, MSLN, NEU1, SEC22B, UNC5B, TSPAN1, KCNH2, THBS3, FCRL3, ADCY7, ITGB1, NTNG1, DPY19L4, CD38, C3, PLVAP, ENTREP3, SEMA4B, INHBE, LGALS3BP, STT3B, VIM, APLF, PSAP, RNF149, IDH2, ICAM5, SDK1, SLC9A7, LRP1, SLCO2A1, FLNA, HLA-B, CA12, GPR174, CHST3, SLC2A5, LGMN, TFPI, HLA-A, LAMC1, ERBB3, PPT1, TTYH3, PLXNB1, VDAC1, SCN4B, TPTE, EFNA4, ADAM19, BIRC6, ST3GAL4, LNPEP, HSPA13, POSTN, SLC6A8, MRC2, PLXDC1, GABRB3, LIPA, PLXNA2, TUBB6, CD72, P2RY10, RPN1, RCN3, IL7R, NRP2, LILRB1, CD6, TLL2, TMEM106C, HSPA8, ZP4, HLA-DPB1, FICD, ITGAX, ITGAL, PCBP2, NTSR1, GPI, LAMB2, NAGA, CSF2RB, CLPTM1, SLC19A2, RPL28, CLN3, JAG1, IFI30, TMEM179B, MEGF8, S1PR3, BPNT2, PROM1, TSPAN6, HSD11B1, SIGLEC1, GGT7, PTBP1, SLC19A1, TMEM87A, ITGB6, EPHA5, TMEM200B, CD151, TMEM25, SLC44A5, THSD7A, SERPINH1, RPL35, COL5A3, KIDINS220, PTGS2, PLXNA4, AQP1, GPR107, CNTFR, GLG1, PVR, DPP7, LTBP3, SLCO4C1, ST14, SERPINA3, TMED9, AOC3, PLOD2, APOD, L1CAM, UBA1, CDC50A, SLC15A3, NPY1R, ERO1A, FLT3, ITGA9, TTYH2, ST3GAL6, DCBLD2, FCGR3A, LMF2, EPHA1, GDPD5, EEF1D, CDC50B, CD33, CR2, CPZ, UQCRC2, ACTN1, CEACAM8, BTN3A3, RPS15A, EXTL2, GGT1, JAM2, CLEC14A, PCDH20, GFAP, ENG, WNT5B, LZTFL1, CD1D, MST1R, PKHD1L1, PRNP, MGAT4B, ABCC2, VCAN, IL1R2, LTB4R, MSR1, TMED7, P2RX1, MRGPRF, COL5A2, ACHE, SLC1A5, SLC2A1, MICB, ATP1B3, HTR2B, PROCR, ALPL, SLAMF6, TSPAN8, ITGA2, AMIGO2, PLXNA1, GALNS, SIRPA, DKK3, OSMR, PXDC1, ITGAV, PLTP, CD3G, CD79A, MR1, CREG1, ITPRIP, FREM2, GUSB, SLC14A1, SMPD1, SCARA5, AMIGO1, SLC43A1, CLTC, SLC26A6, KNG1, PI16, ABCC4, SLC38A12, C1QTNF2, ST6GALNAC3, CD69, LAMA2, TIGIT, FKBP9, OPCML, GOLM1, TNFRSF9, SEZ6L2, STT3A, OLFML3, SIGLEC10, FAM171A2, ERAP1, NOP56, SCAP, SPRING1, CD83, STEAP4, APOB, ABCA7, PDGFRB, VCAM1, SLC1A3, SMO, CHPF2, GPM6B, SCARB1, EFNB3, ITGAE, SLC22A4, CYBB, ANGPTL4, TAGLN2, CD302, PIGS, CHRNA3, GFRA2, CNNM3, THBS2, GPNMB, CNTN3, RAB5C, ITGA1, FLG2, MFAP3L, BGN, CLEC2B, ACP2, CD226, THSD4, LRRN4CL, HLA-C, TNFSF18, ELAPOR2, COL12A1, PPT2, VAMP5, RPL37A, SLC2A13, TMC7, CCR7, EFNA5, SUCNR1, SLC12A6, PCDHGB7, PTPRB, ABCA1, LRFN1, IL27RA, GLCE, RNF130, SLC44A2, THRB, TMEM63B, PLXNB2, COL6A2, GRIA2, LRP1B, SELPLG, ERAP2, SLC3A2, FCER2, CLCA2, CD19, TLR2, UNC5C, CALR, HMCN1, MME, CLEC12A, SLIT3, TM9SF3, ACVR1, CD40LG, IGSF8, DISP2, ITGA7, ENPP4, PIGG, TFRC, GDF15, MXRA8, ABCA5, PRSS23, RPL3, P3H1, RTN4R, LMBRD2, WNT5A, GNPTAB, ABCA8, RYR3, CELSR3, BRI3BP, GPR176, AXL, POMT2, S1PR4, MGAT5B, DCHS1, MAN2B1, EPHB4, MUC4, TMEM132B, RPS23, CHST6, PTPRK, SIGLEC12, LEPR, ENTPD7, ELOVL6, ADAM17, PCDHGA9, MXRA5, KIR2DL3, EXOC4, ADAM12, DNASE1L1, RAET1G
Column: 41467_2024_55261_MOESM5_ESM.xlsx-sfCRISPR_v1_screen-id

Paper: PMC11686370
